Paper: PMC4245532
Source: Rummagene, which extracts columns of genes from supplementary tables. Genes are given as human symbols even where the study used another organism, and not in the table's order.

Column: srep07214.nxml--Inhibitors_Tested
Caption: Of the molecules screened as summarized in **Table 1**  List of inhibitors tested for in vitro analysis of JNK inhibition at different concentrationSP600125SPB1SPP1D1D2D3D4D5D6D7D8D9
Genes (7): ACKR2, CENPX, DIO2, DIO3, MAB21L3, SPP1, UBA7
